Paper: PMC7131892 (part 172 of 222)
Gene lists read by software from the paper's tables and supplementary files (Rummagene). Names were converted to human gene symbols, whatever the organism studied; row order is not kept.

Column: NIHMS1554664-supplement-Sup_DataSet_6.xlsx-GO_Neuron_ADHD-Unnamed_11
Genes (271): AAAS, ABI2, ABL1, ACACB, ACADL, ACVR1, AKAP19, AKAP8, ALX4, ANK3, ARL6, ARSA, ATP2B4, AURKA, AVP, B4GALT7, BCAR1, BCKDHB, BFAR, BRCA1, BRMS1L, CACNA2D2, CACNG4, CALCOCO1, CAMK2B, CAPG, CASR, CAV1, CAV3, CCND2, CCNT1, CD34, CD38, CD40, CD44, CDC14B, CDC27, CDC45, CDC5L, CDH10, CDK11A, CDK5, CHMP2A, CHMP2B, CHRNA1, CNGB1, CNR1, COL9A2, CSF2RB, CTNS, CTTN, CUL3, CX3CL1, CYFIP2, DAGLA, DDHD2, DDX39A, DGKZ, DHRS9, DNM1, DOT1L, DPEP1, DPF1, DPH5, DPP8, DRD4, EHD3, ELF3, EPHA3, EPS15, ERBB3, ERCC2, FAF2, FAS, FBXL3, FBXO7, FGFR1, FGFR2, FKBP6, FOXP1, GABARAPL2, GGTLC2, GNAI2, GNAI3, GPI, GRIK5, GRIN1, GTF3C3, GUCA1A, HACD3, HDAC9, HEXB, HMGA2, HNRNPC, HOOK2, HOXA11, HOXA5, HSP90AB1, IBTK, IDE, IFT74, IFT88, IGF1, IGFBP2, ING3, INHBA, INPP5A, IP6K2, ISL1, ITGA2B, ITGA3, JARID2, KAT2B, KCNQ1, KDM1A, KIF1B, LUC7L, MAP3K4, MAPK8IP2, MARK4, MAS1, MAVS, MBD3, MDFIC, MDN1, MEF2C, MEOX1, MLH1, MRE11, MTMR2, MYH13, MYO9A, NAF1, NCAPD2, NCK2, NEDD4, NEU2, NFKB1, NFKBIA, NGFR, NIPAL1, NLK, NR1H4, NRP1, NTN1, NTSR1, NUCB1, OAS1, OPRM1, OR8K1, P2RX7, PABPC1L, PAFAH1B1, PAICS, PAX6, PAX7, PCDH12, PCSK5, PDE10A, PDGFRB, PDGFRL, PEX3, PFN2, PGLYRP1, PHLPP1, PIAS2, PICALM, PIK3C2A, PIK3CA, PIK3CG, PIK3R3, PKD1, PLA2G3, PLAUR, PLCL1, PLEKHB1, PLXNA2, PPARD, PPARGC1A, PPM1A, PPP1R12A, PRKAA1, PRKAG2, PRKCQ, PRKD1, PRKD2, PRMT5, PROM1, PRPF31, RABGAP1, RAD51, RAE1, RALA, RAP1A, RAP1GAP, RAPGEF2, RAPGEF4, RASGRF1, RBL1, RDX, REST, RHOA, RNF7, RNF8, ROPN1, ROS1, RPL11, SCIN, SCN4A, SEC63, SGK2, SIRT2, SIX6, SKAP2, SLC17A7, SLC24A1, SLC25A20, SLC35H1, SLF1, SMG6, SNAI2, SNCA, SOX9, SPAST, SPTB, SRF, SRRT, ST3GAL3, STAP1, SUPT16H, SUPT20H, SYPL1, SYT7, TAC1, TDRD1, TEAD3, TFB1M, THOC5, THRAP3, TNC, TNNC2, TP53BP1, TPCN1, TRAPPC6A, TRPC7, TSG101, TWIST1, UBA6, UBE2D3, UFD1, USP19, USP2, USP4, VAMP3, VAMP8, VCAN, VEGFA, VPS35, WAC, WNT5A, XAB2, XCL1, XPO1, XRCC5, XRN2, XYLT1, YIPF1, ZC3H11A, ZDHHC6, ZDHHC7, ZIC2

Column: NIHMS1554664-supplement-Sup_DataSet_6.xlsx-GO_Neuron_ADHD-Unnamed_12
Genes (281): ABCB4, ABL1, AGO2, AK6, AKAIN1, AKAP8L, ALX4, ANAPC13, ANK1, ANK3, ANLN, ANXA1, AOC3, AP2S1, APOB, AQR, AREG, ARID4B, ASB4, ATF2, ATG5, ATP8A2, ATP8B1, ATXN3, AVP, BAIAP3, BAX, BBC3, BCCIP, BCKDK, BMPR2, BPIFB1, CACNA1G, CACNA2D2, CACTIN, CARD10, CASP8, CATSPER4, CATSPERG, CAV1, CCL26, CCNH, CD40, CDC20, CDK5, CEACAM7, CELF1, CEP68, CHGA, CHMP1A, CHMP2B, CHMP4B, CHRAC1, CHRM3, CIZ1, CLU, CNGB1, CNOT2, CNR1, COL23A1, COL9A2, CPS1, CREBBP, CRY2, CTDP1, CTNNA1, CTNNA2, CTSH, CYP1B1, CYP7B1, CYTH3, DAGLA, DCN, DDX17, DDX20, DDX5, DKKL1, DLG1, DLG5, DMPK, DMRT3, DNM2, DSCC1, DSG2, DYNLL1, EDN1, EEF1D, EFNB3, ELF3, ERBB3, EZH2, FAM168A, FBXL5, FCGR1A, FGFR1, FGGY, FKBP6, GATA3, GATB, GIGYF2, GNA11, GNAO1, GRM2, GUCA1A, HADHA, HCFC2, HDAC1, HDAC4, HERPUD1, HHAT, HMOX1, HOXC4, HSP90AB1, HSPA5, HYAL1, IFNGR1, IFT27, IGF1, IL10, IL17F, IL2, IL20RB, IL23A, IL27RA, INHA, INPP5K, IQGAP1, IRAG1, ISL1, ISYNA1, ITCH, KCNT1, KMT2C, LHX5, LIN28A, LMF1, LTF, LTK, MAP2K7, MAP4, MAP4K5, MAPK1, MAPK8IP2, MAPKAPK5, MARCHF5, MARCO, MARK2, MARK4, MAVS, MCOLN3, MCRS1, ME1, MECOM, MICALL1, MKS1, MTMR9, MYO3B, NAA25, NAALAD2, NCKAP1, NCOA1, NFKB1, NGEF, NGFR, NIPA1, NOP58, NR1H4, NR4A3, NRP1, NRP2, NRXN3, NSD2, NSF, NUP133, OPN3, OPRD1, OR5M9, OXT, PAFAH1B1, PAPOLA, PARP3, PAX6, PCLO, PDE8B, PDGFB, PER3, PIH1D1, PIK3CA, PIK3R3, PKD2L1, PKM, PKN1, PKP4, PLEKHJ1, PLOD3, PNPLA2, POLR2D, POLR3B, PPARGC1A, PPAT, PPIE, PPM1A, PRKAA1, PRKACA, PRKAG2, PRKCE, PRKCH, PROM1, PSMA1, PTK2B, PTPRC, RAB11FIP3, RAB3GAP1, RAD51, RAE1, RALA, RALBP1, RAPGEF1, RAPGEF2, RBL2, RHOA, RNF40, RORA, RPF1, RPL8, RRAGD, RUNX1T1, SARDH, SASH1, SCARB1, SERPINB1, SGCZ, SIRT2, SKAP2, SLC12A1, SLC17A7, SLC28A3, SLC9A3, SMARCB1, SMOX, SNAI2, SORT1, SOX4, SOX6, SPAG9, SRCAP, SRF, SRRT, STAT2, STRAP, STXBP3, SYT1, SYT13, TAC1, TDRD1, TFAP2B, TGFBR3, THOC5, THRAP3, TIMP3, TMEM38A, TNFSF9, TSG101, TTLL1, TUBE1, TULP3, TUSC3, UBASH3B, UBE2B, UBR2, UBR5, UIMC1, USH2A, WDR24, WNT3, WNT5A, WNT8A, WWTR1, ZBTB16, ZC3H8, ZDHHC5

Column: NIHMS1554664-supplement-Sup_DataSet_6.xlsx-GO_Neuron_ADHD-Unnamed_13
Genes (275): ACTB, ACVR1, ADCY2, ADNP2, AHI1, AKAP6, ANAPC1, ANAPC13, APOA5, ARC, ARG2, ARHGAP32, ARHGAP44, ARID4A, ASIC2, ASNS, ATF4, ATG16L1, ATG5, ATP11B, ATP2B4, ATP5F1B, ATP6V0A1, ATXN3, AXIN1, BBC3, BCAT2, BECN1, BIRC3, BMP2, BRCA1, BRD8, CACNG4, CALCOCO1, CAMK2B, CAPG, CASR, CBL, CBX1, CBX5, CCND1, CCR6, CD40, CD81, CD9, CDC37, CDC5L, CDON, CEBPA, CECR2, CHMP2B, CHRNA2, CHRNA3, CLK1, CLNS1A, CLSPN, CMTM6, COL11A1, CPSF1, CPSF7, CREBBP, CTNNA1, CX3CL1, CYP26A1, CYTH3, DAB2IP, DAG1, DBH, DDB2, DEPDC1, DERA, DLG1, DNM1L, DNM2, DPEP1, DPH2, DRD4, DUSP6, E2F1, EBNA1BP2, EDN1, EEA1, EED, EFHC1, ELMO2, EPHA3, EPHB2, ERBB3, ERLIN1, ERRFI1, ETFBKMT, EZH2, FAP, FBXO7, FGFR1, FGFR2, FOXC1, FOXP1, FXYD5, GCLM, GHR, GLI2, GNA11, GOT2, GTF2H1, HACE1, HDAC4, HIRA, HMGA2, HMOX1, IFT52, IL23R, INPP5D, INSM1, KAT2B, KAT6A, KCNAB2, KCNK2, KDM5A, KDM6B, KIF1B, KMT5B, LAMC3, LBP, LFNG, LIF, LILRB2, LIN28A, LTBP1, MAP4, MAPK1, MAPK14, MAPK8IP2, MAPK9, MAPT, MCM4, MCRS1, MED24, MEN1, MLH1, MOCOS, MRC2, MRE11, MTA3, MTMR4, MTOR, MYH7B, MYH9, NAB2, NANS, NECAB2, NEDD4, NEU3, NFE2L2, NOP14, NR4A3, NRP1, NRP2, NRXN3, NTN1, NTSR1, OIP5, OPN3, OPRK1, OR14K1, P2RX7, PAFAH1B1, PAK4, PAX6, PAX7, PDE4D, PDE6C, PDIA3, PFN2, PGLYRP1, PHF21A, PICALM, PIH1D1, PIK3CB, PKD1, PLCE1, PLCH1, POGZ, POLR2K, POLRMT, POPDC1, POU1F1, PPARGC1A, PRKCA, PRKCD, PRKCQ, PRPF19, PTGIS, PTPRU, RAB11A, RAB3GAP1, RAB7A, RAP1A, RB1, RB1CC1, RBBP5, RCOR1, RDX, RHAG, RHOA, RNASEL, RNF8, RPL6, RPS6KB1, RRAGD, RYR3, SAE1, SASH1, SCARF1, SCFD1, SCN2A, SEC61A1, SEC61B, SF1, SH3BP1, SIRT2, SIRT4, SIX4, SLC12A1, SLC24A1, SLC26A8, SMARCD2, SNAI2, SNF8, SNX10, SOX8, SPOP, SREBF1, SRF, SRP19, SRSF9, STAG1, STARD3NL, STAT1, SUMO1, SYT7, TBC1D20, TBX3, TBXA2R, TCOF1, TEAD3, TGFBR3, THRAP3, TIGAR, TIMM21, TIPIN, TMED2, TMED3, TMEM33, TMEM38A, TNFRSF9, TNRC6A, TRIM37, TSSK4, TUBG2, UQCRC1, VAC14, VAMP3, VCL, VEGFA, WASL, WNT5A, XCL1, XPNPEP1, XRCC5, XYLT1, ZCCHC8, ZDHHC12, ZDHHC17, ZNF304

Column: NIHMS1554664-supplement-Sup_DataSet_6.xlsx-GO_Neuron_ADHD-Unnamed_14
Genes (271): ABL1, ACACB, ADAMTS1, AGO1, ANAPC1, ANK3, ANLN, ANXA1, AP1M1, APOA4, APOE, APP, ARFGEF2, ARHGEF4, ARSB, ASPM, ATG16L1, ATP1B3, ATP2A3, ATP6V1D, ATP6V1H, ATXN2, AURKA, BHLHE41, BMF, BPIFA2, BRCA1, BTBD3, C3, CACNA1D, CACNG4, CAPZB, CAV1, CCAR1, CD4, CD44, CDC26, CDC42, CDH3, CDX1, CELF3, CHAC1, CHD4, CHMP2B, CHRNA10, CHUK, CLASP1, CLNS1A, CNGB1, CNTLN, COL11A1, COL17A1, CORO1A, CPNE3, CRAT, CREB1, CRTC3, CSRP3, CTDP1, CUL3, DAB2, DDX11, DDX49, DDX5, DGAT2, DHPS, DLG1, DMTN, DNAH9, DNAJA3, DNM1, DPEP1, EDN1, EED, ELAPOR1, ELL, ELN, EML1, EPB41L5, EPHA4, EYA2, EZR, FASN, FGFR1, FGFR2, FOXC1, FOXN4, FOXP1, FUZ, FYB1, GCG, GHR, GNAS, GOLGA2, GOPC, GRID2, GRIK5, GSK3A, HAX1, HDAC10, HDAC5, HDAC7, HIBADH, HIRA, HMGA2, HMOX1, HSP90AA1, HSPD1, IFT38, IGF2, IL2, IL20RB, IL23R, IL4, INPP5K, INTS1, IRAK3, IRF1, ITGA3, JAKMIP1, KANSL1, KAT2B, KCNAB2, KCNIP2, KCNK2, KITLG, KMO, LAMTOR5, LGMN, LMF1, LRP2, LRP6, LTA4H, LTBP1, LY96, MAF1, MAP4K5, MAPK1, MAPK3, MEF2C, MET, MICALL1, MMP15, MRC2, MRE11, MST1, MTMR2, MTREX, MUL1, MYBPC2, MYH3, MYLIP, MYOC, MYOM2, NBN, NCK2, NCOA1, NDST4, NFKB1, NFKBIA, NISCH, NOS2, NPFFR2, NPR1, NR1H3, NRCAM, NRP1, NTSR1, NUMA1, NUP133, NUP43, NUP98, OLFM1, OPRK1, OR8J3, PAX7, PCSK6, PDE10A, PDE1A, PDGFRB, PGLYRP1, PIGV, PIK3R1, PLCZ1, PLEKHG6, PLEKHJ1, PLOD3, POLR1B, POLR2B, POLR2F, POLR2L, POMGNT1, PPAN, PRKACA, PRKAR2A, PRKCD, PRKCH, PRKCQ, PRMT5, PRPF31, PTK2B, PTPN3, PTPN6, PTRH2, RAB27B, RABEP1, RAE1, RBBP5, RHOA, RNF185, ROCK1, ROPN1B, RP1, RPS6KB1, RUFY3, RUNX2, SASH1, SCFD1, SERPINB1, SEZ6, SH3D19, SIRT1, SKP1, SLC13A1, SLC1A3, SLC34A1, SLC4A10, SLF1, SMAD6, SNCA, SNCB, SNRPD3, SNU13, SPART, SRC, SRF, SUMO1, SYT1, SYT4, SYT7, TAF1L, TBP, TBXA2R, THRA, THRAP3, TIE1, TIMP2, TMED2, TMEM97, TNFRSF1B, TP53BP1, TP73, TRIP12, TSPAN9, TUBA3D, TUBG2, TUSC3, TYMP, UBE2D3, UFD1, USP19, UTS2, VPS28, VPS35, WDR12, WNT5A, WWTR1, XRN2, YTHDC1, ZBTB46, ZNHIT1

Column: NIHMS1554664-supplement-Sup_DataSet_6.xlsx-GO_Neuron_ADHD-Unnamed_15
Genes (264): AAAS, ABI2, ABL1, ACADM, ACER1, ACTL6B, ACVR1, ADAMTS8, ADORA2A, ADRA1A, AGO2, AKAP6, ANXA1, APH1A, APOC3, APOD, ARHGEF10L, ARID1B, ARPP19, ARSA, ASIC2, ASIP, B3GAT2, B4GALT1, BCAR1, BCL6, BID, BIRC3, BRMS1L, BTBD2, BZW1, C12orf57, CACNB2, CAPG, CASR, CAV1, CAV2, CAV3, CCNK, CD44, CD84, CDC20, CDC26, CDC42, CDC45, CDH3, CDHR5, CHRM3, COL11A1, COL5A3, COPE, CSGALNACT2, CTSH, CUL3, CYP27B1, DDX17, DDX39A, DHX40, DKK3, DLG1, DLX6, DNAJC10, DNM1, DPP6, DR1, DRD2, DSTYK, DTX3L, EEF2K, EFNB2, EHD3, EIF2AK2, ELL, ELOVL1, EN2, EP300, EPHA5, EPHA8, EPM2A, EPS15, EXOSC9, EZH2, F3, FAM13B, FAM161A, FBXW7, FCGR2B, FGFR2, FOXC1, FOXH1, FOXN3, FUZ, FYN, FZD3, FZR1, GAB1, GALNT3, GGT7, GNAO1, GNPTG, GRIA1, GRIK5, HDAC4, HEY2, HMGCL, HOXC10, HSP90AA1, HYAL1, IFT56, IL10, IL1R1, ITGA2, ITIH4, KCNK2, LAMC3, LAMTOR1, LFNG, LNPEP, LSG1, LTBP1, MACROH2A1, MAP3K4, MARK2, MAS1, MASP2, MAST4, MAVS, MCCC1, MCL1, MED24, MEF2C, MPHOSPH9, MT3, MTMR6, MTSS2, MUL1, MYLK, MYO15A, MYO9A, MYOCD, NCK1, NCK2, NDRG4, NDST2, NEBL, NEDD4, NFKB1, NFYC, NGEF, NISCH, NPAS1, NPC1L1, NR1H4, NR2E1, NRCAM, NRDC, NRG3, NRP2, NSD2, NSFL1C, NT5C2, NTSR1, OAS1, OAZ1, OPN3, OPRM1, OR5I1, OXT, PAK1, PCGF1, PDE1B, PDE4D, PDGFB, PELI1, PFN2, PHF12, PIAS4, PIGB, PIK3AP1, PKD1, PKN1, PLAUR, PLCH2, PLXNA1, PNKP, POLR2A, POLR2F, POLR3C, PPARD, PPARGC1A, PPP2R5A, PRKCD, PRMT5, PSD, PTGFRN, PTPRC, RAB27B, RABGAP1, RAF1, RASGRF1, RASGRP2, RDH11, RINT1, RIPK1, RNF125, RNF2, RNF8, ROBO1, RTN4, SCMH1, SCN2A, SDK1, SEC31B, SERPINB3, SH3GL2, SH3RF2, SIRT2, SLC2A1, SMYD2, SNAI2, SNCA, SNRNP40, SNW1, SNX16, SOSTDC1, SPAST, SPDL1, SRI, SRRT, SSBP1, STRADB, SUMO1, SUN2, SYT13, SYT7, TACC3, TACR1, TAF4, TBX21, TDRD1, TDRD5, TLR4, TMIGD2, TNFRSF1A, TNIP3, TNKS2, TOMM22, TOPAZ1, TRIM28, TRIM46, TRMT6, TSPAN9, TULP2, U2AF1L4, UBA5, UBR5, UNC13A, VAMP8, WDR12, WNT11, WNT5A, XCL1, ZDHHC16, ZMYND11

Column: NIHMS1554664-supplement-Sup_DataSet_6.xlsx-GO_Neuron_ADHD-Unnamed_16
Genes (262): AARS1, ABL1, ACR, ADGRF1, AKAP12, ALDH6A1, ANK3, ANKRD1, APOA1, APOB, APOE, ARHGAP31, ARHGEF5, ASPM, BBC3, BIN1, BMP5, C1QTNF1, CACNA1A, CAD, CALCOCO1, CAMK2B, CAPN1, CAV3, CBX5, CCND2, CCNK, CD4, CEL, CENPA, CENPF, CHMP2A, CHMP2B, CHN1, CLASP1, CLCA4, CNGB1, COL4A4, CPSF1, CREB1, CRMP1, CRNKL1, CSNK2A1, CTCF, CTNNA1, CUL3, CXCR4, CYBA, CYP7B1, DCUN1D1, DDX5, DERL2, DKK1, DMGDH, DPEP1, DPP6, DSCAM, DUSP26, ECE1, EDN1, EFTUD2, EHD3, EHD4, EIF2AK2, EML1, EPB41L2, EPB41L5, EPHA8, EPS15, ERBB3, ERCC8, ERI1, ESR1, FBLN1, FBXO7, FBXW7, FGFR2, FGFR3, FYN, FZD5, GCDH, GIPR, GLE1, GNA11, GNAQ, GRM6, HACD3, HDAC9, HEY2, HILPDA, HOOK2, HRH4, HSP90AA1, HSPD1, HTR6, HVCN1, HYAL1, HYAL2, ID2, IFT20, IL10, INPP5E, INPP5K, INS, IQGAP1, ITGB2, KANSL1, KAT2B, KAT8, KATNA1, KCNC2, KCNK2, KCNMB4, KCNQ1, KCNT1, KLF15, KLF5, LAMA3, LAMTOR1, LETM1, LIN28A, LSG1, LTBP4, LTF, MAGI3, MALT1, MAP4, MAPK9, MAPKAPK5, MAX, MDM2, MEF2C, MEGF11, METTL3, MKS1, MLH1, MMP9, MPL, MRE11, MT3, MTOR, MYC, MYO3A, MYO9A, NAF1, NALCN, NAMPT, NANOG, NAV3, NCK1, NEBL, NEK2, NOP53, NOS1, NOTCH1, NOTCH3, NOX3, NR1H3, NR4A3, NRP1, NRP2, NSD3, NTSR1, NUP50, NUP98, OR2C1, PAPOLA, PAX2, PDE11A, PDE9A, PEX16, PFN2, PGR, PICALM, PIDD1, PIWIL1, PKN1, PLAUR, PLCB3, PLOD3, PLPP1, POFUT3, POLE2, PPARD, PPARGC1A, PPP1R1B, PRKAR2A, PRKCQ, PTBP3, PTK2B, PTPN3, PUS7, RALA, RALBP1, RB1, RB1CC1, RDX, RHOA, RIOK3, RNASEL, RNF168, RNF2, RNF8, RORA, RPA3, RUNX3, SCFD1, SDC1, SDCCAG8, SDF4, SDK2, SERPINB3, SEZ6, SH3BP2, SH3RF3, SIN3A, SIRT2, SLBP, SLC32A1, SLC37A2, SLC8B1, SMAD4, SNCA, SNX3, SORCS3, SPAST, SPDL1, SPI1, SPOPL, SPRY2, STC1, STK3, STMN2, SUPT6H, SYT4, TBX5, THOC5, TLE2, TLR2, TNC, TNFRSF1B, TNNC1, TNPO2, TRIM6, TRPM7, TTLL1, TULP3, TWNK, U2AF2, UBE2B, UBE3C, UNC119, VCAN, VEGFA, WIPI1, WNT5A, XPNPEP1, YKT6, ZDHHC21, ZFPM2, ZNF593, ZPR1

Column: NIHMS1554664-supplement-Sup_DataSet_6.xlsx-GO_Neuron_ADHD-Unnamed_17
Genes (258): ABL1, ACAT1, ACOD1, ADA2, ADD2, AGO1, AGO2, AHR, APOA4, APOC1, ARFGEF2, ARHGEF10L, ARID4B, BABAM1, BAG4, BECN1, BHLHE40, BLMH, BRAF, BUD31, C1QTNF3, C3, CAB39, CAMK2B, CAPN1, CAPN3, CAV1, CCNH, CCR5, CD209, CD4, CD44, CDC73, CDH19, CDK6, CEBPA, CENPQ, CHD3, CHERP, CKAP4, CNGB1, CNTN1, COL5A3, CROCC, CTTN, CUL1, DAG1, DDX54, DEPDC1, DGKI, DHRS9, DNM1L, DNMT3A, DNMT3B, DNTTIP1, DOT1L, DRD4, EDN1, EHD1, EHD3, ENPP7, ENY2, EPHA7, EPHA8, EPS15, F3, FBXO25, FGFBP1, FGFR1, FGFR2, FITM1, FLT4, FOXC2, FUT2, FYN, GALNT3, GAP43, GAR1, GAS6, GNB1, GNMT, GPD1L, GRIK5, GSDME, HAO1, HCN3, HDAC1, HEXB, HHAT, HMGXB4, HMOX1, HNF1A, HSP90AB1, HSPD1, HTR1B, IDE, IFT57, IFT80, IL10, IL21, IL23R, IL4, IP6K1, IQGAP1, IQGAP2, IRF3, IRS1, ISL1, ITGA2, ITGB1, IVD, KAT2A, KAT5, KCNA10, KCNJ2, KCNK2, KCNMB4, KDM5B, KDR, LAMC2, LAMTOR5, LATS1, LHX5, LHX6, LHX8, LMX1B, LRP1, LRP8, LSM4, LTBP4, MAN1A1, MAP4, MAPK1, MAPK3, MARCHF5, MBD2, MBD3, MBTD1, MDFI, MED1, MEF2C, MTHFS, MTOR, MYO9B, NCAPH2, NCK2, NCKAP1L, NDC80, NHERF1, NPR3, NR1H3, NR1H4, NRP1, NTN4, NUFIP1, NUP35, NUP43, OR8B12, OTUB1, PABPC1L, PARP1, PDE7B, PEDS1-UBE2V1, PIAS1, PIK3C2A, PIK3C3, PIK3CB, PIK3R1, PIP4P2, PITPNM1, PKIB, PLCE1, PLXNC1, POLD2, POLR2B, POLR2F, POU4F3, PPARGC1A, PRDM9, PRKACA, PRKCA, PRKCE, PRKCZ, PRKG1, PSMC5, PTN, RAB11FIP5, RAE1, RANBP3, RBCK1, RDH10, RDH11, RDH13, REEP1, RHOA, RIMS1, RNF216, RNF8, ROCK1, RPS6KB1, RRP1B, SCAP, SCN1A, SDCCAG8, SDK2, SEC23IP, SEC61B, SEZ6, SF1, SIRT1, SLC12A3, SLC12A7, SLC7A9, SMAD6, SMAP1, SMYD2, SORL1, SPP2, SRM, STAT1, STRADB, STRN3, STXBP1, SYNE2, SYT13, TAB2, TAF4, TBC1D16, TBX5, TBXT, TCERG1, TCF3, TDRD1, TFAM, TGFB2, THBS4, TIGAR, TNIP3, TRPM7, TSG101, TTLL1, TTLL5, TTN, TUBG2, UBE2Q1, UFL1, USH1C, USP14, VAMP8, VRK1, WLS, WNT11, WNT5A, WNT8A, XPR1, YBX1, ZDHHC13, ZP2

Column: NIHMS1554664-supplement-Sup_DataSet_6.xlsx-GO_Neuron_ADHD-Unnamed_18
Genes (251): AAAS, ABCC2, ABL1, ABR, ABTB3, ACTB, ADAM10, ADRM1, AGO2, AMIGO1, ANK3, AP1S1, APP, ARFGEF1, ARHGEF5, ATG16L1, ATXN1, B4GALT2, BHMT, BRCA1, BSCL2, CAB39, CACTIN, CAMK2B, CAPN1, CASR, CAV1, CCNA2, CD34, CDK13, CDKN2A, CENPL, CENPQ, CHAC1, CHMP2A, CHMP4B, CHRD, COL11A1, COL19A1, COL4A4, CPS1, CRKL, CRTC2, CSF3R, CTTN, DDB1, DDB2, DDX17, DDX39A, DDX5, DEPDC1B, DERL1, DHX8, DLG1, DLL4, DMTN, DNAH5, DNMT3B, DTNBP1, DYRK2, EFTUD2, EHD3, EML1, ENY2, EPB41L3, EPC1, EPS15, EZH2, F2RL2, FBXW11, FBXW7, FGFR1, FKBP1A, FOS, FOXH1, FOXP1, FRG1, FRS2, FYN, GAB2, GABARAPL2, GABBR2, GALC, GALNT13, GBF1, GM2A, GNA15, GNAI2, GPC1, HACD3, HACE1, HCN1, HDAC1, HDAC4, HILPDA, HIP1, HMGA2, HMGN3, HOOK1, HOXC8, HSP90AB1, IFNG, IFT88, IKBKB, IL34, INS, ITGA4, ITGA5, JPH4, KCNA6, KCNJ13, KCNQ1, KIF17, KIF2A, LAMTOR4, LIN28A, LRP6, LRRC59, LTF, LXN, MACROH2A2, MAK16, MAPK1, MAPK14, MARCO, MARK2, MBD3, MCCC2, MEF2C, METAP2, MIER1, MIMS2, MT3, MTA3, MTHFD1, MYBPC2, MYH9, MYO3B, NAA40, NABP2, NIPAL2, NKAIN1, NMD3, NOX3, NR1H2, NSD1, NUCKS1, NUP133, NUP98, OBP2B, P2RX3, PAF1, PAK1, PAM, PAX2, PCDH12, PDE1B, PDE3A, PDGFB, PGR, PIK3CA, PIK3CB, PKD2L2, PKN1, PLCZ1, PLXNA1, POFUT2, POLR2C, POLR2F, POLR2L, PPARD, PPARGC1A, PPM1A, PPP1R9A, PPP2R5B, PRKCD, PRKD1, PROX1, PRPF8, PRTFDC1, PSEN1, PSMB4, PTF1A, PTPN23, PUM2, PVR, RAB35, RABEP1, RAC1, RAI1, RAPGEF1, RAPGEF2, RASA1, REP15, RIOK2, RNASEL, RNF2, ROBO1, ROBO2, RPL29, RPS6KA5, RSF1, S100A14, SALL1, SCPEP1, SDCBP, SEMG1, SERPINE2, SIRT2, SLC20A1, SMAD4, SMPD3, SNAI2, SNCA, SNCAIP, SPAG1, SREBF1, SULF1, SULT2A1, SUPT20H, SYF2, SYNJ1, TAB2, TAF4B, TBX3, TEX10, TGFB2, TMED2, TMEM165, TMOD2, TNFRSF1B, TNFSF11, TNNI3, TRAF4, TRIM71, TRIP11, TRPM5, TSFM, TTBK2, TULP1, TYROBP, ULK4, UQCRQ, VIL1, VIM, VPS35, XRCC5, YWHAE, ZBTB16, ZDHHC22, ZPR1

Column: NIHMS1554664-supplement-Sup_DataSet_6.xlsx-GO_Neuron_ADHD-Unnamed_19
Genes (249): ABCC2, ABL1, ACER3, ADAM2, ADCK1, ADCY3, ADD1, ADORA1, AGO3, ALX4, AMBRA1, ANAPC4, ANKH, APLP2, APP, ARAP1, ARHGEF5, ARID1B, ARL6, ARPP19, ASIC4, ATP5F1B, ATXN3, AUH, B3GAT2, B4GALT1, BAZ2B, BCL6, BIRC3, BMI1, BMP4, BMPR2, BRAF, C1QC, CADPS2, CAPN3, CARD8, CASP8, CAV1, CAV2, CBARP, CCN1, CCNA2, CCRL2, CD44, CDHR2, CDIPT, CDK14, CHMP1A, CHRAC1, CHRNA1, CHRNB2, CLASP1, CMKLR1, CNOT2, COL16A1, COL7A1, CROCC, CTCFL, CUL3, DAB2, DAD1, DDX17, DDX27, DDX54, DHX30, DICER1, DMTN, DNAJC6, DSCAM, EFNA3, EGR1, EIF6, ELAVL1, EPB41L1, EPHA6, ERBB3, FAM13B, FBXO4, FER, FGFR1, FGFR2, FLT1, FMNL1, FOXP1, FOXP2, GABARAPL2, GBX2, GCM2, GGT7, GGTLC1, GJA1, GNB1, GOPC, GPC1, GPD1L, GSS, GTF2F1, GUCA1B, GUCY1B1, HBEGF, HDAC4, HDAC5, HHAT, HOXD8, HSD17B13, HSP90AB1, IFT46, IGFBP7, IL10, IL12RB1, IL20RB, IMPG2, INO80C, INPP5D, ITGB2, ITGB5, JADE1, KALRN, KCNA1, KCNAB2, KCNMA1, KDM5A, KHSRP, KLK14, KMT2D, LMO2, LRAT, LRRC52, LSM1, LTA4H, LTF, LXN, MAGOHB, MAPK1, MAPKAPK5, MAPT, MARK3, MDFIC, MDK, MED1, MEF2C, MGRN1, MMP9, MPV17, MTAP, MYC, MYO9A, MYOC, MYOM1, NAA25, NECAP1, NEK7, NEU4, NLRC5, NOS1, NPRL3, NR1H4, NRDC, NUMA1, NUP210, OPRD1, OR8U1, PABPC1, PARP4, PAX2, PAX6, PDCD2, PDE4B, PDIA3, PELI1, PHGDH, PHLPP1, PIGS, PLCH2, PLS1, PLXNB1, POLM, POPDC1, POU2F1, PPARGC1A, PREX2, PRPF19, PSEN2, PTK2, PTPN12, PTPN3, PTPRC, RAB11A, RAP1GAP, RAPGEF2, RBFOX2, RDX, RELA, RNF14, RNF20, RNF208, RNF8, ROBO2, ROGDI, RORA, RPS6KA4, RREB1, SALL4, SARDH, SEPTIN4, SETD1A, SEZ6L2, SH3GL2, SH3YL1, SHANK2, SIRT2, SIRT4, SLC24A1, SMAD3, SMARCA4, SMARCE1, SNAI1, SNUPN, SNX10, SORT1, SPON2, SPPL2A, SREBF1, STARD13, STAU2, SULT1E1, SUMO1, TACR1, TAF4, TAOK3, THBS1, THOC5, TNNT3, TOMM22, TPCN1, TRIP12, TULP1, TUSC3, USP10, USPL1, VCL, VIM, WNT8A, WWTR1, XRN2, XYLT1, ZDHHC23, ZPR1

Column: NIHMS1554664-supplement-Sup_DataSet_6.xlsx-GO_Neuron_ADHD-Unnamed_20
Genes (246): ABCB11, ABHD17C, ACAD8, ACTB, ADAMTS12, ALDH2, ANXA1, ANXA9, APOB, APP, ARAP2, ARHGAP31, ARHGEF7, ATP1A2, ATP8A2, BASP1, BCAS2, BCL2, BRAP, BTBD2, C1QBP, CAMK1D, CAMK2A, CAMKV, CARD11, CATSPER4, CBFA2T3, CBFB, CCDC40, CCDC62, CCN4, CD44, CDK5, CHRM1, CLASP1, COL19A1, COL4A4, CRNKL1, CTDP1, CUL3, CXCR4, DAPP1, DBH, DDX5, DHX30, DIO3, DLX5, DNAJC5, DPPA3, DPYSL2, DRD5, DUSP6, E2F8, ELL3, ENPEP, EPS8L2, ESR1, FBXO32, FCN1, FGF12, FGFR1, FJX1, FOXA2, FOXC1, FRY, FTO, FURIN, FUZ, GALNT8, GCLM, GDNF, GHR, GNA11, GNA15, GNAI3, GNAQ, GPC1, GRK7, GRP, GSK3B, GTPBP1, H3-3B, HAS2, HCK, HDAC1, HEY2, HEYL, HIP1R, HSP90AB1, HSPA9, HYAL1, HYAL2, ID2, IFNAR2, IFT81, IGF1, IGFBP5, IKZF3, IMPACT, INPP1, INSIG2, KAT2A, KAT2B, KCNV1, KLF15, KLF2, KRT31, LDLRAD4, LIMCH1, LIMS2, LNPEP, LRP1, LRRC52, MAGI1, MAP4, MAPK1, MAPK3, MAPKAPK5, MAPRE3, MAS1, MAST2, MATR3, MDGA1, MED1, MEF2C, MET, MICALL2, MMP2, MST1, MT3, MTPAP, MYBPC2, MYL12A, MYLK, NAA35, NCK1, NDE1, NFATC1, NFE2L2, NFKBIA, NHERF1, NIPAL2, NOTCH1, NPY5R, NR1H3, NR2E1, NRP1, NSFL1C, NTHL1, OPRD1, OR10V1, OSBPL8, OVOL2, P3H2, PAX2, PCGF3, PCGF6, PCSK6, PDE2A, PDGFRB, PF4, PHETA1, PHF12, PICK1, PIWIL1, PKD2L2, PKN1, PLA2R1, PLCB1, POLD2, PPAN-P2RY11, PPID, PPM1A, PPP6C, PRKACA, PRPF3, PTEN, PTPN23, RAB5A, RAD51, RANBP2, RAP2A, RBFOX2, REN, REST, RGS2, RGS4, RHOA, RINT1, RIPOR1, RNASE7, RNF168, ROBO1, ROPN1B, ROS1, RPL6, RTCB, RUVBL1, SAMM50, SCN3A, SEMA3C, SEMA5B, SERPINB3, SETD3, SGIP1, SHTN1, SIRT2, SIX4, SLC17A7, SLC27A5, SLC30A9, SLC34A2, SLC4A7, SLK, SMAD7, SMARCD1, SNRPD3, SNX16, SNX4, SPAG5, SPDL1, SRSF9, STAM, SYT1, TAF2, TCAP, TICAM2, TIMP2, TMEM87A, TNKS, TRIM28, TSPO, TTL, TYRO3, UBE3A, UBR5, UBTF, UCHL1, UFD1, UFL1, VCL, VPS33A, WDR62, WNT11, ZDHHC17, ZDHHC8

Column: NIHMS1554664-supplement-Sup_DataSet_6.xlsx-GO_Neuron_ADHD-Unnamed_21
Genes (241): AANAT, ABL1, ACVR1, ADAR, ADCY7, ADD1, ADRB2, AGAP2, AGO2, AGR2, ASAP3, ATG13, ATP2C1, ATP4A, AVP, AVPR1A, BAZ2A, BHLHE40, BMF, BMP2, CACNA1D, CASR, CAV2, CBARP, CCDC88A, CCR7, CD40, CDC73, CDH17, CDK5, CDON, CHD4, CHD8, CHRM5, CIDEA, CLEC16A, CLTA, COL16A1, COL9A3, CPS1, CPSF3, CRK, CRTC1, CSPG5, CTNNA1, CYLD, DAB2, DCLK2, DENND3, DHX38, DHX58, DIO2, DNM1L, DYRK1A, E2F8, EFNA2, EPB41L4B, ERCC2, ESR1, FADD, FANCI, FBXO39, FBXW7, FGFBP1, FGFR1, FGFR3, FLRT3, FOS, FOXC1, FOXP1, FURIN, GALNT13, GLRA3, GMPR2, GNAI2, GNAT1, GNAT2, GPATCH1, GUCY1B1, HBZ, HDAC1, HEY1, HIF1A, HIPK2, HMOX1, IFT22, IL2RB, INPP5D, INPP5K, INTS13, IRS1, JPH4, KALRN, KANSL3, KCNIP2, KCNJ3, KIF1B, KMT2B, LATS1, LRP6, LXN, MAPK11, MAPK15, MAPK3, MARCO, MBD2, MED1, MEF2C, MEOX2, MKS1, MRAP2, MTERF2, MYH7B, MYH8, MYLK, NDE1, NEDD4L, NFE2L2, NFKBIA, NLK, NMT1, NOD2, NPEPPS, NPPA, NPRL3, NPTN, NR1H3, NR4A3, NRP1, NUCB1, OR5B12, OSBPL11, OXT, PAN2, PDE4A, PDE7A, PDGFD, PDGFRA, PEBP1, PEPD, PEX7, PFN2, PHF23, PHLPP2, PI4KB, PICALM, PICK1, PIGH, PIH1D1, PIK3C3, PIK3R2, PLCB1, PLD6, POLR3GL, POM121, PPM1K, PRKACA, PRKAG2, PRKAR2A, PRKCH, PRKCQ, PRKD1, PRMT5, PRMT7, PSEN2, PTEN, PTGES3, PTH1R, PTN, PTPN18, RAB14, RAE1, RANBP3, RAPGEF2, RB1, RFC4, RGS4, RHOA, RIMS1, RIOK3, RNASE3, RNF10, ROCK1, RYBP, RYR3, SAMD15, SART3, SCLT1, SDC4, SEC13, SEMA4A, SENP3, SETDB1, SHC1, SLC20A2, SLC24A1, SLK, SMNDC1, SNAI2, SNX29, SNX3, SORBS1, SOX9, SPAG16, SPATA13, SPDL1, SPI1, SPIDR, SREBF1, SRF, SSH1, SST, SUGP1, SYF2, TAF5L, TBC1D2, TBC1D20, TBC1D22A, TBX3, TET3, TGFBR2, TLE1, TPI1, TRPM3, TTLL5, TUBE1, TUSC3, UBXN11, USP2, USP8, VCL, VIL1, VPREB3, VPS35, WDFY1, WNT8A, XCL1, XPNPEP1, YWHAE, ZDHHC11, ZMPSTE24

Column: NIHMS1554664-supplement-Sup_DataSet_6.xlsx-GO_Neuron_ADHD-Unnamed_22
Genes (235): ABL1, ABLIM3, ACADSB, ACKR4, ACP5, ACTL6A, AGL, AGO4, AHCY, AOPEP, APOE, APPBP2, ARC, ATF2, AURKA, BBC3, BCL2, BECN1, BIRC3, BIRC5, BRCA2, C8B, CASR, CCT4, CDK5, CHAT, CHRM5, CHRNB2, CHRND, CLTC, COG6, COIL, COL19A1, COL20A1, CORO1B, CREB3L1, CTNNA1, CTNNA2, CUL7, DCLK2, DCST1, DENND1A, DEPDC1B, DHX30, DHX40, DHX57, DLG1, DMGDH, DMRT3, DNM2, DNMT3L, DRD1, DTL, DTX3L, E2F6, EDN1, EGR1, EHD1, ENDOU, EPB41L1, EPC2, EPS15, ERH, EZH2, EZR, FBXO7, FBXW11, FBXW7, FGF10, FGFR1, FLT1, FMNL1, FOXH1, FOXP1, GAB2, GALNT3, GCLM, GDI2, GIP, GLE1, GLI2, GLI3, GLRA1, GNA11, GNAI3, GPD2, GRIK5, HCN1, HDAC1, HDAC4, HERC1, HERPUD1, HEY2, HEYL, HIP1, HMMR, HNRNPK, HNRNPR, HOGA1, HSPA5, HYAL2, IFT172, IGSF9, IGSF9B, IL10, INPP5J, INS, IQGAP1, ITCH, ITGB6, JUN, KCNK17, KCNMB3, KCNQ1, KDM6B, KMT2A, LAMTOR1, LIPC, MAP1LC3A, MAP2K4, MAP2K5, MAPK3, MICALL1, MIEF1, MMP9, MTA3, MTHFD1L, MYL2, MYL7, MYO9B, NCOR1, NCSTN, NEFH, NEUROG1, NFE2L1, NID2, NR4A3, NRP1, NSF, NTN1, NTSR1, NUMA1, NUP35, OPN1SW, OPN4, OPRL1, OR5B2, OSBPL11, OTUB1, P2RX7, PANX1, PARK7, PDE6H, PFKM, PHLDB1, PIGS, PIWIL1, PLEKHA5, PLXNB2, PNPLA2, PODXL, POLM, PPIP5K1, PPM1A, PRKAG1, PRKCQ, PRKD2, PTAFR, PTN, RAB27A, RAB27B, RAB29, RAE1, RAN, RASIP1, RBFA, RDH8, RELA, RELN, REST, RHOA, ROPN1B, ROR2, RPS16, RPS6, RTEL1, RTF1, RUNX3, SALL1, SEC61B, SEMA5B, SH3GL2, SIRT1, SLBP, SLC11A1, SLC32A1, SLC34A3, SMAD2, SMAD3, SNCA, SNF8, SNRPD2, SOX1, SPATA7, SRC, SRF, STPG4, SUDS3, TACR1, TBX2, TCOF1, TGFBR1, TIMP4, TMEM106B, TMEM38B, TMF1, TMOD3, TNFAIP3, TONSL, TOX3, TPP2, TPR, TRH, TRIM28, TRPM5, TTLL5, UBE2Q1, UBR5, VPS28, WASL, WDR62, WNT11, XAB2, ZDHHC18, ZNF683

Column: NIHMS1554664-supplement-Sup_DataSet_6.xlsx-GO_Neuron_ADHD-Unnamed_23
Genes (224): ABCE1, ACER1, ADD2, AGAP3, ALDH1A2, ANAPC4, APEH, ARHGEF7, ASPM, ATM, ATP1A2, ATP6V1D, ATXN2, B4GALT2, BBC3, BIRC3, CACNB2, CATSPER3, CAV3, CBL, CCK, CD14, CD44, CDC42, CDH7, CDKAL1, CDON, CEMIP, CHD3, CHD5, CHD8, CHRNA1, CHRNB3, CIDEC, CNGB1, CNTN2, COL1A1, CREBRF, CRIPTO, CRK, CRY2, CSRNP1, CTTN, CUL3, CYLD, DAAM1, DAB2, DDX5, DIRAS3, DMTN, DNM2, DPP10, DRD2, DTNBP1, E2F7, ERI1, FBLN1, FBXW11, FCHO1, FERMT1, FETUB, FGF22, FGFR1, FLRT1, FOXC2, GAB1, GBA2, GBF1, GCG, GGTLC1, GNAZ, GOSR2, GRSF1, HASPIN, HIBCH, HNRNPA2B1, HNRNPC, HSP90AB1, HSPA5, IL10, IL17F, IL2, IL2RA, IMPG2, INPP5D, INPP5F, IQGAP1, IRF3, ITIH4, JUN, KANSL2, KAZALD1, KCNC2, KCNK2, KCNMB4, KCNQ1, KCNT1, KLF2, KRT18, LHX3, LIMK1, LPL, LRP1, LTBP4, MAP2K3, MAP3K7, MAPK3, MAPK8, MAPKAPK5, MAPRE3, MAPT, MAST4, MBD2, MEF2C, MGA, MITD1, MTMR2, MXD1, MYL2, MYO9A, NBN, NCSTN, NEFH, NEK2, NEUROD1, NKX3-1, NLK, NME3, NOTUM, NOXA1, NSD1, NUP43, OPN5, OR9I1, OXT, PACSIN2, PAEP, PAX2, PBXIP1, PCSK6, PDE6C, PDGFB, PDGFRL, PDZK1, PIGU, PIH1D1, PIK3R2, PIN1, PITX2, POLR1A, POLR1B, PON3, POPDC1, PPARGC1A, PPP1R12A, PPP2R3A, PRCP, PRKACA, PYGO2, RAB17, RASGRF1, RDX, RHOA, RINT1, RIPK2, RNF168, RPH3A, RTN4R, SAT2, SFPQ, SIK1, SIMC1, SIRT4, SIX4, SKIC8, SLC24A1, SLC2A1, SLC39A10, SLC8A3, SMARCC2, SNCA, SNF8, SNRPA, SNRPB, SNU13, SNUPN, SNX17, SOD1, SPP2, STAMBP, STAP1, STAT1, STT3B, SUMO1, SUPT7L, TBC1D22B, TBX21, TCF3, TDP2, TECR, TGFBR1, THBS1, TMBIM6, TRIB1, TRIM28, TRPM3, TRPM7, TUBB1, UBA2, UBE2V2, UBR2, UBXN10, USH2A, UVRAG, VAMP8, VEGFA, VPS11, WDR35, WDR48, WNT4, WT1, YBX1, YES1, ZDHHC11B

Column: NIHMS1554664-supplement-Sup_DataSet_6.xlsx-GO_Neuron_ADHD-Unnamed_24
Genes (220): ABL1, ADAM11, ADCY4, ADRB1, AKR1D1, AMBRA1, ANXA1, APOB, APOC2, APOE, ARC, ASCL1, ATG13, ATP13A2, BBS9, BCKDHA, BHLHE41, BMAL1, BMP7, BRD4, BRK1, CAB39, CACNA1A, CACNG4, CALCA, CAMK2B, CAPN3, CASR, CATSPER2, CAV1, CAV3, CBY1, CC2D2A, CCN6, CCR6, CDC42, CDK2, CHEK1, CHMP1A, CHMP4B, CHRNA6, CIZ1, CLSPN, CNR1, COL12A1, CRIPTO, DBT, DCT, DDX23, DERL3, DLG1, DRD1, DRD3, DSG2, EFNA1, EML1, ENPEP, ENY2, EOMES, EPHB6, ERAP1, FADD, FBXW7, FERRY3, FGF19, FGFR2, GALNT11, GATA3, GATAD2B, GNA11, GOSR1, GPI, GRIN2D, GRK4, GRM7, GUCA2B, HAX1, HDAC1, HIP1R, HIPK2, HIVEP1, HMMR, HNRNPA2B1, HS6ST1, HSPA8, IDE, IFNAR1, IFT70B, IGFBP5, INPP5B, IP6K1, JPH1, KANSL1, KAT5, KCNE1, KCNK4, KCNMB3, KDM1B, KDM6B, KIF14, LAMB1, LEF1, LMTK2, MAP4K4, MARK2, MAST2, MET, MGAT5B, MTMR2, MTNR1A, MYC, MYO1A, MYOC, NCALD, NCKAP1, NDE1, NDST1, NEFM, NFATC4, NLRC4, NME4, NMU, NOTCH1, NPLOC4, NR1H3, NRP2, NSD1, NSD2, NTSR1, OR9G4, PALS1, PCDHB4, PCM1, PCSK4, PDE4D, PELI1, PELI3, PER3, PFN2, PIAS1, PICALM, PIH1D1, PIK3R2, PIM1, PLAGL2, PLCG2, PLEKHA1, POLN, POLR2A, POU4F3, PPCS, PPIA, PPIE, PPP1R12A, PPP2R2C, PRIM1, PRPF40B, PSD, PSMC6, PTPN2, RAB27A, RAD51, RAG1, RAPGEF1, RAPGEF4, RCOR1, RELA, RNMT, RRAS2, RUVBL1, SCNN1A, SEC14L1, SEC61B, SELP, SERPINB3, SIRT2, SIX4, SLC13A1, SLC32A1, SLC7A11, SLC8A1, SMAD4, SNCA, SNRPB2, SPAG5, SPI1, SPO11, SPRED2, SPRY1, SRC, SRF, ST3GAL3, STAT6, STX17, STX6, SUFU, SUMO1, TAL1, TBC1D1, TBX20, TBX5, TCP11, TEKT5, TESK2, TMED10, TMEM230, TNIP3, TP63, TRIM32, TRIM33, TSC2, UBAP2L, UBR5, UNC13A, URI1, VCPKMT, VPS28, XCL1, XPOT, ZDHHC2

Column: NIHMS1554664-supplement-Sup_DataSet_6.xlsx-GO_Neuron_ADHD-Unnamed_25
Genes (214): ABCC6, ABL1, ACVR1, ADRB1, AKAP12, AKT1, AKTIP, ALX4, AMIGO1, ANGPT4, ANK3, ANO2, AP2A1, ARFGAP2, ARIH2, ARPC3, ASTN2, AZIN2, BCL2, BMP7, BMPR1A, CACNA1A, CAMK2A, CAPN3, CARD11, CCDC6, CCT4, CDC42, CDK5R1, CELF3, CER1, CLASP1, CLIP3, CMTM6, COL9A1, COL9A3, CP, CRHR1, CRYAB, CSGALNACT2, DAD1, DCANP1, DCT, DDX39A, DEFB114, DGKA, DLG1, DMPK, DNM1L, DPEP3, DRD3, DUSP6, E2F7, EDN1, EMC9, EPC1, EPHB6, ERAP2, EVI5, FCGR2B, FCN1, FGF4, FGFR2, FITM2, FLVCR1, FNBP1L, FOXP1, GATA2, GBF1, GLDN, GNGT1, GNPTAB, GRID2IP, GRIK5, GSAP, HACD3, HADHB, HBEGF, HEY1, HHIP, HMGXB4, HOXA1, HOXC8, HSP90AB1, HSPD1, HTR2A, ICE2, IFT70A, IGF2, IL22RA1, IMPDH1, JKAMP, KANSL1L, KAT8, KCNA10, KCNG3, KCNIP2, KCNK18, KCNQ1, KIF26A, KNL1, KPNA4, LEO1, LIN28A, MAGOHB, MAP4, MAPK10, MAPK9, MARK2, MBD3, MC3R, MDM2, MTA2, MYH2, MYLK, MYO3B, MYO9A, NBR1, NCF1, NCKAP1, NEK4, NGFR, NPRL2, NR4A3, NRIP1, NRP1, NRP2, NTN4, NUAK1, OLFM4, OR5AR1, PABPN1, PACSIN3, PAICS, PARK7, PCDHA6, PCM1, PDE6C, PDE8A, PDGFRB, PIK3R2, PITX2, PITX3, PIWIL1, PLCB1, POLR2D, POU4F1, PPARG, PPARGC1A, PPP3CA, PREX2, PRKCA, PRKCH, PRKD1, PTEN, PTPN2, PTPRC, PTPRJ, PUM2, RAB34, RANBP2, RANBP6, RAP1GAP, RDH5, REV1, RHOA, RHOBTB1, RIGI, RNF19A, ROBO1, ROBO2, RPS16, RTEL1, RUVBL1, RYR2, SACM1L, SEC61B, SERPIND1, SIRT1, SIRT2, SLC17A7, SLC4A11, SLC4A9, SMURF1, SNAP23, SNRPA1, SNTA1, SORL1, SPINK5, SPRED1, SRPK2, STK4, STYXL1, SUFU, SYT4, TAF7, TAOK2, TEAD2, TIMM44, TRAF4, TRERF1, TTC21B, TWIST1, UBE2O, UBQLN1, VAMP3, VPS28, WASL, WBP11, WNT4, ZNF106, ZNF541, ZNF639, ZPR1
